Paper: PMC4021726
Gene lists read by software from the paper's tables and supplementary files (Rummagene). Names were converted to human gene symbols, whatever the organism studied; row order is not kept.

Column: 1755-8166-7-24-S1.docx-0-Gene
Caption: 63 MM patients were analyzed by array CGH. Copy number changes were identified in **1**  Additional file 1: Table S1Summary of chromosomal copy number changes in 63 multiple myeloma patients. This table lists out all the chromosomal aberration regions identified in the current study (>30% penetrance) together with their molecular regions, percentage of penetrance and genes localized within the copy number aberration regions  Click here for file
Genes (24): PTGS2, N4BP2L2, LBR, STK17B, ACSL1, PICALM, LYST, CCNL1, CTSS, AGTPBP1, SAMSN1, ARRDC3, ZEB2, STAT1, TOP2B, LAMP2, ATP8B4, SOD2, CYTIP, NBN, NFKBIA, NAMPT, CLK1, IL1B
